Gene lists read by software from the paper's tables and supplementary files (Rummagene). Names were converted to human gene symbols, whatever the organism studied; row order is not kept.

Genes (152): CHI3L1, FCER1G, GLIPR1, PHLDA1, FGF1, ADSS1, NCKAP1L, LYZ, SLC16A3, ABCC3, TNMD, BCAT1, FGR, TLR8, WDR86, GPSM3, GNA15, HTR2B, CD209, SLC7A4, STXBP2, EVI2B, MAL2, VSIG4, CDH23, CD37, SLC29A3, EGFL6, HK3, GPR183, SNCG, GPR65, NCEH1, CTSD, RAC2, NPL, PLEK, RHOXF1, C5AR1, LBP, SPI1, CA3, MS4A6A, TUBB2A, IRF8, SLA, P2RX6, LAPTM5, TNFRSF12A, COTL1, NCF2, TBXAS1, CD86, HSPA6, ITGAX, PENK, PCBP3, LY86, LILRB4, SPP1, CD163, LGALS9, PTPRO, CCDC80, FERMT3, SFRP4, SUSD1, ALDH3B1, IFI30, HCST, C1QA, CD52, ITGAM, FYB1, GPLD1, RBM47, MNDA, CD84, CD68, STS, SLC7A7, MS4A4A, GINS3, CTSZ, SYNC, MKX, RPS6KA1, CCNA2, IQGAP2, C6, NRIP3, ACP5, INF2, ADGRE2, C3AR1, PPARA, OSGIN1, TYROBP, OGFRL1, SEMA3C, DHRS9, MSC, FCGR2B, CXCL16, ABCC1, BAMBI, CD4, CD33, CD83, DOK2, SNX10, PLAAT1, LILRB2, LIPA, C1QC, SLCO2B1, CPVL, GM2A, CES1, BTK, PCDH9, CD53, GLB1, EVI2A, TPST2, LCP1, BEST1, ATP1B1, SVIL, IGDCC4, MATK, CYBB, AOC2, TMEM54, ITGB2, MMP9, MS4A7, UCHL1, C1QB, ALCAM, PYGM, RRAS2, WAS, AGPAT3, FPR3, TUBB2B, NDRG4, PACSIN3, ADA2, PIK3AP1, MXRA5, RGS17
Column: NIHMS646218-supplement-1.xlsx-Supplementary_table-1-Unnamed_3
Caption: identified 158 transcripts with ≥1.5 fold difference in expression between groups 1 and 2 (**Supplementary table 1**)

Paper: PMC4422777
